Paper: PMC12090670
Gene lists read by software from the paper's tables and supplementary files (Rummagene). Names were converted to human gene symbols, whatever the organism studied; row order is not kept.

Column: 12931_2025_Article_3272.nxml-Table_1-Protein_markers
Genes (5): TREM2, ACE2, TLR4, HMGB1, IL6
